Paper: PMC11011430
Gene lists read by software from the paper's tables and supplementary files (Rummagene). Names were converted to human gene symbols, whatever the organism studied; row order is not kept.

Column: ijms-25-03626.nxml-Table_2-Gene_Symbol
Genes (7): AGL, ANGPT1, C22orf23, FOXS1, NSD2, TMLHE, VPS36
